Paper: PMC8652867
Source: Rummagene, which extracts columns of genes from supplementary tables. Genes are given as human symbols even where the study used another organism, and not in the table's order.

Column: IMM-165-234-s003.docx-0-Antibody
Caption: cells were stained for 30 min at 4°C using the antibodies listed in Table **S1**  Supplementary Material  Click here for additional data file
Genes (10): B3GAT1, CTLA4, HAVCR2, KIR2DS1, KLRC1, KLRC2, KLRK1, NCAM1, NCR3, TIGIT
